Paper: PMC3692570
Gene lists read by software from the paper's tables and supplementary files (Rummagene). Names were converted to human gene symbols, whatever the organism studied; row order is not kept.

Column: v1.xml-Table_2-Gene
Genes (11): DISC1, ERBB4, KCNJ10, KCNQ2, NOTCH4, ANK3, BDNF, PLAA, CACNA1C, ZNF804A, NRG1
